Paper: PMC6459874
Gene lists read by software from the paper's tables and supplementary files (Rummagene). Names were converted to human gene symbols, whatever the organism studied; row order is not kept.

Column: 41420_2019_169_MOESM1_ESM.xlsx-Sheet1-Unnamed_1
Caption: expression analysis, between the tumor cell lines that were responsive to MCM (MCF7, FaDu, MDA-MB-23**1**)  Supplementary Table1
Genes (77): ACKR3 ARMCX1 ATP11C AXL B3GALNT1 BASP1 BCAT1 BEX3 BNIP3 CDH11 CHN1 CHST15 CLGN COL6A1 CPE CSRP2 CST3 CSTA CTHRC1 ECI2 EDIL3 EEF1A2 EFEMP1 ELOVL5 EMP3 ENPP1 EPDR1 FADS1 FBN2 FERMT2 FN1 FRMD6 FST FSTL1 G0S2 GALC GDAP1 GJA1 GPR87 GSTM3 HDGFL3 HLTF HTRA1 IFI16 IGFBP7 LDOC1 LGALS1 LPAR1 MMP1 MXRA7 NEFL NR3C1 PKIG PLAT PLAU PMP22 PTX3 QKI RAMP1 RFTN1 SDC2 SHISA2 SNAI2 SPART SRGN SRPX SYT1 TANC2 TFF1 TFPI2 THBD TRERF1 TTC7B TUBB6 VEGFC ZC2HC1A ZC3H12C
